Paper: PMC6857288
Gene lists read by software from the paper's tables and supplementary files (Rummagene). Names were converted to human gene symbols, whatever the organism studied; row order is not kept.

Column: 13073_2019_685_MOESM11_ESM.docx-1-Gene
Caption: European cases compared to controls (enrichment rate = 2.1, p = 0.004) (Additional file **11**)  Additional file 11: Table S6A. Enrichment of rare deleterious variants in a KLK gene-set expressed in lung among 1832 European PAH cases and 12,771 European controls; Table S6B. Association analysis of KLK genes expressed in lung using 1832 (all PAH) or 812 (IPAH) European cases and 12,771 European controls
Genes (9): KLK1 KLK10 KLK11 KLK12 KLK13 KLK14 KLK5 KLK6 KLK7

Column: 13073_2019_685_MOESM5_ESM.docx-0-Gene
Caption: cases carrying rare deleterious variants in established risk genes is provided in Additional file **5**  Additional file 5: Table S3. Rare, predicted deleterious variants in established PAH risk genes among 2572 PAH cases; Table S4. Rare, predicted deleterious variants in recently reported PAH risk genes among 2572 PAH cases
Genes (11): ACVRL1 BMPR1A BMPR1B BMPR2 CAV1 EIF2AK4 ENG KCNK3 SMAD4 SMAD9 TBX4

Column: 13073_2019_685_MOESM5_ESM.docx-1-Gene
Genes (6): ABCC8 ATP13A3 GDF2 KCNA5 SMAD1 SOX17
